Paper: PMC7429796
Gene lists read by software from the paper's tables and supplementary files (Rummagene). Names were converted to human gene symbols, whatever the organism studied; row order is not kept.

Column: 12885_2020_7278_MOESM2_ESM.docx-0-Unnamed_1
Caption: We further evaluated the correlations between S**1**  Additional file 2: Table S1. Correlations between S1PR1 and related genes and markers, as evaluated using GEPIA
Genes (43): BCL6, CCL2, CCR7, CCR8, CD163, CD19, CD2, CD3D, CD3E, CD68, CD79A, CD86, CD8A, CD8B, CTLA4, FOXP3, GATA3, GZMB, HLA-DPA1, HLA-DPB1, HLA-DQB1, HLA-DRA, IL10, IL13, IL17A, IL21, IRF5, KIR2DL1, KIR2DL3, KIR2DL4, KIR2DS4, KIR3DL1, KIR3DL2, KIR3DL3, LAG3, MS4A4A, STAT1, STAT3, STAT4, STAT5A, STAT5B, STAT6, VSIG4

Column: 12885_2020_Article_7278.nxml--Unnamed_0
Caption: markers of various immune cells in breast cancer and lung cancer using TIMER (Table **3**)  Correlations between S1PR1 and related genes and markers of immune cells, as evaluated using TIMERDescriptionCD8+ T cellCD8BT cell (general)CD3ECD2B cellCD79AMonocyteCD115 (CSF1R)TAMCD68IL10M1 MacrophageIRF5COX2 (PTGS2)M2 MacrophageVSIG4MS4A4ANeutrophilsCD11b (ITGAM)CCR7Natural killer cellKIR2DL3KIR2DL4KIR3DL1KIR3DL2KIR3DL3KIR2DS4Dendritic cellHLA-DQB1HLA-DRAHLA-DPA1BDCA-1(CD1C)BDCA-4(NRP1)CD11c (ITGAX)Th1STAT4STAT1IFN-g (IFNG)TNF-a (TNF)Th2STAT6STAT5AIL13TfhIL21Th17IL17ATregCCR8STAT5BTGFb (TGFB1)T cell exhaustionCTLA4LAG3TIM-3 (HAVCR2)GZMB
Genes (32): CCR7, CCR8, CD2, CD3E, CD68, CD79A, CD8B, CTLA4, GZMB, HLA-DPA1, HLA-DQB1, HLA-DRA, IL10, IL13, IL17A, IL21, IRF5, KIR2DL3, KIR2DL4, KIR2DS4, KIR3DL1, KIR3DL2, KIR3DL3, LAG3, MS4A4A, STAT1, STAT4, STAT5A, STAT5B, STAT6, STIM1, VSIG4
